Source: Rummagene, which extracts columns of genes from supplementary tables. Genes are given as human symbols even where the study used another organism, and not in the table's order.

Genes (502): ABAT, ABCC8, ABITRAM, ABLIM2, ACCS, ACOT11, ACOT13, ACYP2, ADAM8, ADAMTS17, ADAMTS19, ADAMTSL2, ADCYAP1R1, ADI1, ADRA1D, AGT, AKNAD1, AKR1C3, ALDOC, AMY1C, ANK1, ANKAR, ANKRD7, APBA1, AQR, AR, ARB2A, ARLN, ARSG, ARSL, ASCL1, ATOSA, ATP2B3, ATP8A1, B3GALT6, BCAS3, BCHE, BCL2, BMF, BMP3, BORCS7, BTG1, C11orf71, C14orf132, C14orf180, C15orf62, C19orf38, C1QTNF6, C1orf53, C22orf31, C9orf43, CACFD1, CACNA1B, CACNA2D1, CADPS, CALCOCO1, CAPN9, CAPS, CARF, CAV1, CAV2, CCDC102A, CCDC149, CCDC159, CCDC9B, CCNG2, CCT6B, CD59, CDKN1C, CDNF, CEBPA, CERK, CERS4, CFAP410, CFAP61, CFAP68, CHD6, CHGA, CHGB, CHRFAM7A, CHRM1, CHRM2, CHRM3, CHRNA7, CHST2, CHURC1, CIMAP1D, CITED2, CKMT1A, CLU, CMTM4, CNIH3, CNKSR3, COLEC12, COQ10B, CREBRF, CROCC, CSAD, CTNNA2, CTSO, CTTNBP2NL, CUL7, CXCL12, CYCS, CYFIP2, CYP20A1, CYP2J2, CYP3A5, DAND5, DBH, DGLUCY, DHFR2, DHRS12, DIO2, DLC1, DLL1, DMRTA1, DNAH10, DNAJC12, DOCK10, DOK7, DPY19L3, DTWD2, DUSP10, DUSP2, ECHDC2, ECHDC3, EDA2R, EDN2, EFCAB14, EGLN3, EGR1, EIF4A2, ENPP1, EPB41L4A, EPHX2, ETS2, ETV2, EXD3, EXTL1, FAM107B, FAM229B, FAM234A, FAT4, FAXDC2, FBXL20, FCGBP, FECH, FEM1A, FGF7, FGGY, FHIT, FILIP1L, FLRT1, FLRT3, FMN2, FOLR1, FOSL2, FOXN2, FRMPD1, FST, FUNDC2, GADD45G, GARIN5A, GATM, GCAT, GCGR, GCHFR, GDE1, GFRA1, GJD3, GLCCI1, GLIS1, GLT8D2, GNAO1, GNG7, GPCPD1, GPNMB, GPR155, GREB1, GTF2IRD2, GUCY1A1, H2AC25, H2BW1, HBP1, HDAC9, HERC1, HERC2, HEXD, HOGA1, HSD11B2, HSPA5, HSPG2, HTRA1, ICA1, ID1, IDNK, IDUA, IFI27, IFI27L2, IFI6, IGFBP5, IL17D, ING4, INSL3, INSM1, IQCN, IRF6, ITIH4, ITM2B, IVD, IVNS1ABP, JAK3, JCAD, JMJD4, JUN, KCNMA1, KCTD12, KCTD16, KDM5A, KITLG, KIZ, KLHL35, KLRC1, KLRC4, LANCL1, LATS1, LDB3, LDLRAD4, LDOC1, LHPP, LHX8, LIMS2, LINGO2, LMF1, LMNTD2, LRATD1, LRRC56, LRRN3, LSAMP, LSMEM1, LURAP1L, LYPD6, LYRM9, MACROD2, MAFB, MAGEC2, MAGI2, MAML3, MAOB, MAP1B, MAP6, MARK4, MATN2, MBTD1, MCTP1, MED12, MEGF8, MFAP4, MFSD6, MIER1, MINDY1, MMP23B, MON2, MROH1, MROH7, MROH8, MSC, MST1, MT-CO1, MT-ND2, MT1G, MTHFS, MTURN, MTUS2, MUC20, MVB12B, MVP, MXD1, MXD4, MYBPC3, MYL5, MYLIP, MYLK3, MYO15B, MYO16, MYZAP, N4BP2, NALCN, NDRG1, NDUFC2, NELL1, NEURL1, NHLH2, NIPSNAP3B, NLGN4X, NLGN4Y, NOXA1, NPEPL1, NR0B2, NRBP2, NTN4, OCA2, OGDHL, OPA3, PABPC5, PACS2, PARM1, PARVA, PAX1, PC, PCDH17, PCDH8, PCDH9, PCDHA4, PCDHB10, PCDHB11, PCDHB12, PCDHB14, PCDHB2, PCDHB4, PCDHB9, PCNX2, PCOLCE2, PCP4, PDCD4, PDE2A, PEX11G, PGAM2, PICK1, PLA2G1B, PLA2G6, PLCD4, PLCL1, PLD1, PLEKHB1, PLEKHG5, PLIN4, PNPLA7, PNRC1, PPARGC1A, PPM1H, PRAMEF5, PRMT6, PROX1, PSCA, PTGDS, PTGER4, PTPRD, PYGO1, PYROXD2, QTGAL, RAB27B, RAB30, RABEP2, RABGAP1L, RALGAPA1, RAP2B, RAPGEF4, RAPGEF6, RBM47, RETREG1, RFX5, RGCC, RHBDL3, RHOB, RIMS2, RIN3, RMDN2, RNASET2, RNF213, RORC, RPL22, RPS20, RPS29, RPS6KA5, RSPH1, S100A4, S1PR3, SAMD11, SCN3B, SCUBE1, SDSL, SELENOW, SEMA3B, SEMA5A, SEMA6A, SENP6, SEPTIN8, SERINC5, SGK1, SGK3, SGPP2, SH3YL1, SHLD1, SIRAL2, SLC1A7, SLC31A1, SLC35D2, SLC35F3, SLC37A1, SLC38A2, SLC44A3, SLC6A2, SLC7A2, SLC8A3, SLC9B1, SLITRK6, SMIM11, SMTNL2, SNAP91, SOCS2, SOX2, SOX4, SPINK5, SPIRE2, SPOCK1, SPRY3, SPRYD4, SRD5A3, SRGAP1, SRPK3, SRSF8, SSTR2, SSUH2, ST6GAL2, ST8SIA2, STAT1, STAT2, STBD1, STS, SUGCT, SYN2, SYNE2, SYT1, TAB3, TACC2, TAFA3, TCEAL1, TEKT5, TENT5C, THADA, THRA, TM6SF2, TMCC3, TMEM130, TMEM134, TMEM164, TMEM198, TMEM255A, TMEM35A, TMEM53, TMEM8B, TMTC1, TOM1L2, TOX, TOX3, TP53I3, TP53INP2, TPK1, TRAPPC6A, TRIM63, TRMT10A, TSGA10, TSHZ2, TSPAN31, TST, TUG1, TXLNB, TXNDC15, UFSP1, USE1, USH1C, UTRN, VAMP8, VAPB, VIPR2, VMAC, VSIG10, VWA5B2, XKR6, YBEY, YPEL2, ZBED6, ZBTB1, ZBTB47, ZDHHC21, ZG16B, ZMAT1, ZMAT3, ZMAT4, ZMYND12, ZNF235, ZNF264, ZNF70, ZNF706, ZNF778, ZNF780A, ZNF780B, ZNF81, ZNF879, ZSWIM7
Column: 41420_2018_59_MOESM2_ESM.xls-Common-Common
Caption: and subjected to a gene ontology analysis using Metascape (Fig. 2a, b; Supplementary Table **1**)  Supplementary Table 1

Genes (946): AARS1, ABCD1, ABCD3, ABCG4, ABHD15, ABHD3, ACBD7, ACOT7, ACOT9, ACSL1, ACTN1, ACTN3, ACYP1, ADAMTS3, ADAMTS4, ADCY7, ADD2, ADD3, ADGRB1, ADM2, ADORA1, AEBP1, AGPAT2, AGTRAP, AIDA, AIF1L, ALCAM, ALDH1A1, ALDH1A3, ALDH1L2, ANG, ANGPTL4, ANKDD1A, ANKRD34A, ANKRD42, ANLN, ANP32E, ANXA11, AP1M2, APAF1, APLP1, APOL6, ARAP3, ARFGEF3, ARG2, ARHGAP11A, ARHGAP11B, ARHGAP19, ARHGAP31, ARHGAP33, ARHGEF26, ARHGEF28, ARHGEF39, ARHGEF40, ARHGEF6, ARL6, ARPC1B, ARSI, ASAP2, ASF1B, ASGR1, ASIC1, ASPM, ASRGL1, ASS1, ATAD2, ATAD5, ATOH8, ATP1B2, ATP2A3, AUNIP, AURKA, AURKB, B4GALNT1, BARD1, BCAT1, BDKRB2, BEGAIN, BEND4, BIRC5, BLM, BMAL2, BORA, BRCA1, BRCA2, BRIP1, BSCL2, BUB1, BUB1B, C12orf75, C18orf54, C1QL1, C1QL4, C1QTNF5, C1R, C1orf21, C21orf58, C2CD3, C5orf34, C9orf40, CABYR, CACHD1, CACNG4, CALML4, CAMK2N2, CAND2, CAP2, CAPN5, CARD10, CARS1, CASP4, CAVIN1, CBR3, CBX4, CCDC136, CCDC18, CCDC40, CCDC74B, CCDC80, CCL27, CCNA2, CCNB1, CCNB2, CCND3, CCNF, CCNYL1, CD248, CD9, CDC14B, CDC20, CDC25A, CDC25C, CDC42, CDC45, CDC7, CDCA2, CDCA3, CDCA4, CDCA5, CDCA7, CDCA7L, CDCA8, CDK1, CDK2, CDKN2D, CDKN3, CDR2, CDT1, CENPA, CENPE, CENPF, CENPH, CENPI, CENPK, CENPL, CENPM, CENPN, CENPO, CENPP, CENPU, CENPW, CEP112, CEP135, CEP152, CEP19, CEP55, CEP72, CFD, CGN, CHAC2, CHAF1A, CHAF1B, CHAT, CHEK1, CHEK2, CHRNB4, CHST11, CHST3, CIB2, CILP2, CIT, CITED1, CKAP2L, CKS1B, CLEC16A, CLIC1, CLIC4, CLIC5, CLMN, CLSPN, CLTC, CMTM1, CNN2, CNTRL, COL27A1, COL6A6, COL9A3, COLGALT1, COPS7B, COQ2, CORO1A, CORO2A, CORO6, CRABP1, CRABP2, CRYGC, CRYM, CSDC2, CSPG5, CSRNP1, CSRP2, CTNNAL1, CXCR4, CYB561, CYRIA, CYSTM1, DAAM2, DACT3, DAGLA, DBF4, DBNDD2, DCLK1, DCLRE1B, DDIAS, DDN, DEF6, DEPDC1, DEPDC1B, DGKG, DHFR, DIAPH1, DIAPH3, DIP2A, DLG2, DLGAP5, DLK1, DLK2, DNA2, DNAAF19, DNAAF4, DNAH11, DNAJC22, DNMT1, DNMT3B, DOCK11, DONSON, DPF1, DPYSL5, DRC10, DRD5, DSCC1, DSN1, DTL, DUSP4, DUSP6, DYNC1I1, DYNC2I2, E2F1, E2F2, E2F7, E2F8, EBF1, ECM1, ECT2, EFCAB10, EFCAB11, EGFL7, EHBP1L1, EHD4, EIF4E3, ELF4, ELK3, ELOVL1, EMP3, ENDOG, ENKD1, ENO2, EPHB3, EPOR, EPS8L1, ERCC6L, ESCO2, ESPL1, ETNK2, ETV1, EXO1, EXOC7, FAAP24, FADS2, FAM110D, FAM114A1, FAM131B, FAM184A, FAM209A, FAM209B, FAM222A, FAM53A, FAM78B, FANCD2, FANCI, FANCM, FARP1, FBLN1, FBLN7, FBXO43, FBXO5, FERMT2, FEZ1, FGFRL1, FHOD1, FIRRM, FKBP1B, FLI1, FMNL3, FNDC3B, FOSL1, FOXD2, FOXM1, FRY, G2E3, GABPB1, GAP43, GAREM2, GAS2L3, GBX2, GCH1, GEN1, GFOD1, GFPT1, GFPT2, GGCT, GINS1, GINS2, GINS4, GK, GK3, GLI1, GLYATL1, GMNN, GNB3, GNG2, GNL1, GPR160, GPR19, GPRIN1, GPX3, GRAMD1C, GRB10, GTSE1, GXYLT1, H1-10, H1-5, H2AC1, H2AC11, H2AC13, H2AC16, H2AC17, H2AC20, H2BC11, H2BC26, H2BC3, H3C10, H3C13, H3C15, H3C2, H3C4, H3C7, H3C8, H4C11, H4C12, H4C13, H4C15, H4C2, H4C3, H4C4, H4C6, H4C8, H4C9, HAPLN3, HASPIN, HAUS7, HAUS8, HELLS, HERC5, HES4, HEY1, HEYL, HJURP, HLA-DPB1, HMCES, HMGB2, HMGB3, HMMR, HMOX1, HOMER2, HROB, HS6ST2, HSPA2, ICAM4, IFI44, IKZF1, IL17RD, IL1RAP, IL27RA, IL4R, IL7, IMPA2, IMPDH1, INCENP, INF2, INPP5A, INPP5F, IQCC, IQCE, IQGAP1, IQGAP3, IQSEC2, IRF3, IRX3, ISLR, ISLR2, ISYNA1, ITGA5, ITGA9, ITPK1, ITPKA, ITPRIPL1, JADE2, JAKMIP1, JDP2, JPT1, KCNC1, KCNC3, KCNG1, KCNMB4, KDELR3, KIF11, KIF14, KIF15, KIF17, KIF18A, KIF20A, KIF20B, KIF22, KIF23, KIF24, KIF2C, KIF4A, KIF5C, KIFC1, KIR3DL1, KLHL13, KLHL5, KMT5A, KNL1, KNSTRN, KNTC1, KPNA2, KRT32, L1CAM, LAG3, LAMA1, LAMP3, LASP1, LATS2, LCN15, LDAF1, LDLR, LEAP2, LGALS1, LINGO1, LMCD1, LMNB1, LMO7, LNPK, LOXL1, LRATD2, LRR1, LRRC49, LRRC73, LRRC8E, LSM11, LTBP1, LUM, MAD2L1, MAD2L2, MAN1C1, MAP1A, MAP3K1, MAP3K6, MAPK1, MARCHF11, MARCHF3, MASTL, MB21D2, MCM10, MCM2, MCM3, MCM4, MCM5, MCM6, MCM7, MCUB, MDC1, MDFI, MDFIC, MEIS3, MELK, MERTK, MFSD2A, MGAT4A, MICA, MICB, MICOS10-NBL1, MIS18BP1, MKI67, MMS22L, MND1, MOXD1, MPP1, MPP2, MRAP2, MSH5, MSH6, MTFR2, MTHFD1L, MTHFD2, MTMR11, MVK, MXD3, MYB, MYBL1, MYBL2, MYCL, MYH10, MYLK, NAA50, NACAD, NACC2, NASP, NAT2, NAV1, NAV2, NCAPD2, NCAPD3, NCAPG, NCAPG2, NCAPH, NCAPH2, NDC1, NDC80, NDE1, NECTIN1, NECTIN2, NEIL3, NEK2, NEMP1, NES, NET1, NFKBIB, NHS, NIBAN1, NIBAN2, NID1, NKD2, NMB, NMRAL1, NMU, NOTCH3, NPAS2, NQO2, NR3C1, NRARP, NRGN, NRIP3, NRM, NRP2, NSD2, NT5E, NTN1, NUF2, NUP155, NUP210, NUP62CL, NUSAP1, ODAD3, ODAM, OGFRL1, OIP5, ORC1, OSBPL10, OTULINL, P4HA2, PACSIN1, PACSIN3, PAG1, PAK1, PALM3, PALMD, PAQR4, PAQR5, PARP9, PARPBP, PASK, PAX6, PBK, PBX3, PBX4, PCDHAC2, PCK2, PCLAF, PCMT1, PCNA, PDE4A, PDIA5, PDLIM2, PDLIM5, PDS5A, PEG3, PFKFB2, PFN2, PHF19, PHGDH, PIERCE1, PIF1, PIMREG, PIR, PITPNM1, PKIB, PKMYT1, PKN3, PLAUR, PLCD3, PLCXD1, PLEKHA2, PLEKHA4, PLEKHA6, PLK1, PLK4, PLOD1, PLPP2, PML, PMM1, PNMT, POC1A, POGLUT3, POLA2, POLD1, POLE, POLE2, POLQ, PPEF1, PPFIA4, PPFIBP2, PPIL6, PPM1E, PPM1F, PPP1R13L, PPP1R18, PRC1, PRDM12, PRIM1, PRIM2, PRIMA1, PRKACB, PRKCA, PRKCD, PROC, PROCR, PROSER2, PRR11, PRSS12, PRSS2, PSAT1, PSMC3IP, PSRC1, PTN, PTPN18, PTPRU, PTTG1, PTTG2, RAB11FIP5, RAB15, RAB26, RAB27A, RAB3IL1, RAB42, RACGAP1, RAD51, RAD51B, RAD54B, RAD54L, RARG, RASD2, RASGRP2, RASIP1, RASL10B, RASSF2, RASSF7, RBL1, RCN3, RDM1, RDX, RECQL4, REEP4, RELL1, RET, RFC2, RFC3, RFC4, RFC5, RFFL, RFLNB, RFX2, RHBDF1, RHEBL1, RHOF, RIC1, RMI2, RNASEH2A, RND2, RNF157, ROR1, RPRD1A, RPS6KA1, RPS6KL1, RRAS, RRM1, RRM2, RSKR, RTKN2, RTN4R, RTTN, RUMY1, RUMY4, RUSC1, S100A10, S100A11, S100A3, SACK1D, SAMD9L, SAMHD1, SAP25, SAPCD1, SAPCD2, SCN5A, SEC24D, SEC61A2, SEMA5B, SEPTIN6, SFXN3, SGMS2, SGO1, SGO2, SH2B3, SH2D3C, SH3BP1, SH3GL3, SH3RF1, SH3TC1, SHB, SHC1, SHC3, SHCBP1, SHISA3, SHMT1, SHOX2, SIGLEC16, SIPA1, SIRPA, SKA1, SKA2, SKA3, SKP2, SLBP, SLC16A3, SLC16A5, SLC19A3, SLC1A3, SLC1A5, SLC2A1, SLC30A3, SLC3A2, SLC45A3, SLC4A11, SLC4A8, SLC6A15, SLC7A11, SLC7A5, SLCO3A1, SLCO4A1, SLF1, SLF2, SMC2, SMC4, SMPD3, SNRNP48, SNX25, SOCS3, SPA17, SPAG5, SPATA13, SPATA6, SPC24, SPC25, SPDEF, SPDL1, SPEF1, SPINK2, SPINK4, SPRED1, SPRED2, SRGAP2, SRGAP2B, SRGAP2C, SRRM3, SSBP4, SSH2, STAC2, STARD5, STEAP1, STEAP1B, STIL, STIM2, STK32C, STRA6, STRIP2, STXBP5, SUN2, SUV39H1, SV2A, SVIL, SYNPO2, SYT9, TACC1, TACC3, TAGLN2, TAGLN3, TBC1D1, TBC1D31, TBCD, TBXA2R, TCF15, TCF7, TCOF1, TEAD4, TEDC1, TEDC2, TEKT2, TEX15, TEX19, TFEB, TGFB1, TICRR, TJP2, TK1, TLR3, TMC6, TMEM100, TMEM107, TMEM108, TMEM121, TMEM151B, TMEM158, TMEM237, TMEM245, TMEM52, TMEM54, TMEM63C, TMEM67, TMPO, TMSB15A, TMT1B, TNFAIP2, TNFSF9, TNS3, TOP2A, TOX2, TPPP3, TPX2, TRAF2, TRAF3IP2, TRDMT1, TREX1, TRIB2, TRIB3, TRIM3, TRIM46, TRIM47, TRIM7, TRIP10, TRIP13, TRNP1, TROAP, TRPM4, TRPV2, TTC7A, TTK, TUBA1A, TUBA1B, TUBA3C, TUBA4A, TUBB, TUBB2A, TUBB2B, TUBB3, TUBB4B, TUBB6, TUBB8, TUBG1, TWF2, TXNRD1, TYMS, UBE2C, UBE2S, UBE2T, UHRF1, ULBP1, UNC5B, UNC5C, UPP1, VAMP1, VASH2, VAT1, VAT1L, VLDLR, VWA1, WDHD1, WDR44, WDR54, WDR62, WDR76, WDR86, WEE1, WT1, YARS1, YBX2, ZCCHC8, ZFYVE28, ZNF367, ZNF587, ZNF608, ZNF695, ZNFX1, ZWILCH, ZWINT
Column: 41420_2018_59_MOESM2_ESM.xls-Common-Unnamed_1
Caption: and subjected to a gene ontology analysis using Metascape (Fig. 2a, b; Supplementary Table **1**)  Supplementary Table 1

Genes (1646): AARS1, ABAT, ABCA5, ABCC8, ABCD1, ABCD3, ABCG4, ABHD13, ABHD15, ABHD3, ABITRAM, ABLIM2, ACBD7, ACCS, ACOT11, ACOT13, ACOT7, ACOT9, ACSL1, ACSS1, ACTA2, ACTN1, ACTN3, ACYP1, ACYP2, ADAM8, ADAMTS17, ADAMTS19, ADAMTS3, ADAMTS4, ADAMTSL2, ADCY7, ADCYAP1R1, ADD2, ADD3, ADGRB1, ADI1, ADM2, ADORA1, ADRA1D, AEBP1, AGPAT2, AGT, AGTRAP, AIDA, AIF1L, AJUBA, AK5, AK7, AK9, AKAP5, AKNAD1, AKR1C3, ALCAM, ALDH1A1, ALDH1A3, ALDH1L2, ALDOC, AMY1C, ANG, ANGPTL4, ANK1, ANKAR, ANKDD1A, ANKRD33B, ANKRD34A, ANKRD42, ANKRD7, ANLN, ANP32E, ANXA11, AP1M2, APAF1, APBA1, APLP1, APOL6, AQR, AR, ARAP3, ARB2A, ARC, ARFGEF3, ARG2, ARHGAP11A, ARHGAP11B, ARHGAP17, ARHGAP19, ARHGAP27, ARHGAP31, ARHGAP33, ARHGAP45, ARHGEF26, ARHGEF28, ARHGEF39, ARHGEF40, ARHGEF6, ARL6, ARLN, ARPC1B, ARRDC3, ARRDC4, ARSA, ARSG, ARSI, ARSL, ASAP2, ASCL1, ASF1B, ASGR1, ASIC1, ASPM, ASRGL1, ASS1, ATAD2, ATAD5, ATF5, ATOH8, ATOSA, ATP1B2, ATP2A3, ATP2B3, ATP8A1, AUNIP, AURKA, AURKB, B3GALT6, B4GALNT1, BARD1, BCAS3, BCAT1, BCHE, BCL2, BCORL1, BDKRB2, BEGAIN, BEND4, BEX1, BIRC5, BLM, BMAL2, BMF, BMP3, BORA, BORCS7, BRCA1, BRCA2, BRIP1, BRWD1, BSCL2, BTG1, BTG2, BUB1, BUB1B, C11orf71, C12orf56, C12orf75, C14orf132, C14orf180, C15orf62, C18orf54, C19orf38, C1QL1, C1QL4, C1QTNF5, C1QTNF6, C1R, C1orf21, C1orf226, C1orf53, C21orf58, C22orf31, C2CD3, C2orf72, C2orf81, C5orf34, C9orf40, C9orf43, CABYR, CACFD1, CACHD1, CACNA1B, CACNA2D1, CACNG4, CADPS, CALCOCO1, CALML4, CAMK2N2, CAND2, CAP2, CAPN5, CAPN9, CAPS, CARD10, CARF, CARS1, CASP4, CAV1, CAV2, CAVIN1, CBR3, CBX4, CCDC102A, CCDC136, CCDC149, CCDC159, CCDC18, CCDC40, CCDC71, CCDC74B, CCDC80, CCDC9B, CCL27, CCNA2, CCNB1, CCNB2, CCND3, CCNF, CCNG2, CCNYL1, CCT6B, CD248, CD59, CD82, CD86, CD9, CDC14B, CDC20, CDC25A, CDC25C, CDC42, CDC45, CDC7, CDCA2, CDCA3, CDCA4, CDCA5, CDCA7, CDCA7L, CDCA8, CDCP2, CDK1, CDK2, CDKN1A, CDKN1C, CDKN2D, CDKN3, CDNF, CDR2, CDT1, CEBPA, CEND1, CENPA, CENPE, CENPF, CENPH, CENPI, CENPK, CENPL, CENPM, CENPN, CENPO, CENPP, CENPU, CENPW, CEP112, CEP135, CEP152, CEP19, CEP55, CEP72, CERK, CERS4, CFAP410, CFAP61, CFAP68, CFD, CGN, CHAC2, CHAF1A, CHAF1B, CHAT, CHD6, CHDH, CHEK1, CHEK2, CHGA, CHGB, CHRFAM7A, CHRM1, CHRM2, CHRM3, CHRNA7, CHRNB4, CHST11, CHST2, CHST3, CHURC1, CIB2, CILP2, CIMAP1D, CIT, CITED1, CITED2, CKAP2L, CKMT1A, CKS1B, CLEC16A, CLIC1, CLIC2, CLIC4, CLIC5, CLIP2, CLMN, CLSPN, CLTC, CLU, CMTM1, CMTM4, CNIH3, CNKSR3, CNN2, CNTRL, COBL, COL27A1, COL6A6, COL9A3, COLEC12, COLGALT1, COPS7B, COQ10B, COQ2, CORO1A, CORO2A, CORO6, COX6C, CPA1, CRABP1, CRABP2, CREBRF, CROCC, CRYGC, CRYM, CSAD, CSDC2, CSGALNACT1, CSPG5, CSRNP1, CSRP2, CTNNA2, CTNNAL1, CTSO, CTTNBP2NL, CUL7, CXCL12, CXCL16, CXCR4, CYB561, CYCS, CYFIP2, CYP20A1, CYP27C1, CYP2J2, CYP3A5, CYRIA, CYSTM1, DAAM2, DACT3, DAGLA, DAND5, DBF4, DBH, DBNDD2, DCLK1, DCLRE1B, DDIAS, DDN, DDX39A, DDX60, DEF6, DEPDC1, DEPDC1B, DEPP1, DGKG, DGLUCY, DHFR, DHFR2, DHRS12, DIAPH1, DIAPH3, DIO2, DIP2A, DLC1, DLG2, DLGAP5, DLK1, DLK2, DLL1, DMRTA1, DNA2, DNAAF19, DNAAF4, DNAH10, DNAH11, DNAJB6, DNAJC12, DNAJC22, DNMT1, DNMT3B, DOCK10, DOCK11, DOK7, DONSON, DPF1, DPY19L3, DPYSL5, DRC10, DRD5, DSCC1, DSN1, DTL, DTWD2, DUSP10, DUSP2, DUSP4, DUSP6, DYNC1I1, DYNC2I2, E2F1, E2F2, E2F7, E2F8, EBF1, ECHDC2, ECHDC3, ECM1, ECT2, EDA2R, EDN2, EFCAB10, EFCAB11, EFCAB14, EGFL7, EGLN3, EGR1, EGR3, EHBP1L1, EHD4, EIF4A2, EIF4E3, ELF4, ELK3, ELOVL1, EMP3, ENDOG, ENKD1, ENO2, ENPP1, EPB41L4A, EPHB3, EPHX2, EPOR, EPS8L1, ERCC6L, ESCO2, ESPL1, ETNK2, ETS2, ETV1, ETV2, EXD3, EXO1, EXOC7, EXTL1, FAAP24, FADS2, FAHD1, FAM107B, FAM110D, FAM114A1, FAM131B, FAM184A, FAM209A, FAM209B, FAM222A, FAM229B, FAM234A, FAM53A, FAM78B, FANCD2, FANCI, FANCM, FARP1, FAT4, FAXDC2, FBLN1, FBLN7, FBXL20, FBXO43, FBXO5, FCGBP, FECH, FEM1A, FERMT2, FEZ1, FGF7, FGFRL1, FGGY, FHIT, FHL3, FHOD1, FILIP1L, FIRRM, FKBP1B, FLI1, FLRT1, FLRT3, FMN2, FMNL3, FNDC11, FNDC3B, FNDC5, FOLR1, FOS, FOSL1, FOSL2, FOXC1, FOXD2, FOXM1, FOXN2, FRMD4A, FRMPD1, FRY, FST, FUNDC2, FXYD2, G2E3, GABPB1, GADD45G, GALT, GAP43, GAREM2, GARIN5A, GAS2L3, GATM, GBX2, GCAT, GCGR, GCH1, GCHFR, GDE1, GDF15, GEN1, GFOD1, GFPT1, GFPT2, GFRA1, GGCT, GIMAP2, GINS1, GINS2, GINS4, GJD3, GK, GK3, GLCCI1, GLI1, GLIS1, GLT8D2, GLYATL1, GMNN, GNAO1, GNB3, GNG2, GNG7, GNL1, GPCPD1, GPNMB, GPR155, GPR160, GPR180, GPR19, GPRIN1, GPX3, GRAMD1C, GRB10, GREB1, GRIN2C, GSTK1, GTF2IRD2, GTSE1, GUCY1A1, GXYLT1, H1-10, H1-5, H2AC1, H2AC11, H2AC13, H2AC16, H2AC17, H2AC19, H2AC20, H2AC25, H2AC6, H2BC11, H2BC18, H2BC21, H2BC26, H2BC3, H2BW1, H3C10, H3C13, H3C15, H3C2, H3C4, H3C7, H3C8, H4C11, H4C12, H4C13, H4C15, H4C2, H4C3, H4C4, H4C6, H4C8, H4C9, HAPLN3, HASPIN, HAUS7, HAUS8, HBP1, HDAC9, HELLS, HEPH, HERC1, HERC2, HERC5, HES4, HEXD, HEY1, HEYL, HIF3A, HJURP, HLA-DPB1, HMCES, HMGB2, HMGB3, HMMR, HMOX1, HOGA1, HOMER2, HRH1, HROB, HS6ST2, HSD11B2, HSPA12A, HSPA2, HSPA5, HSPB7, HSPG2, HTRA1, ICA1, ICAM4, ID1, IDNK, IDUA, IER5L, IFI27, IFI27L2, IFI44, IFI6, IGFBP5, IKZF1, IL17D, IL17RA, IL17RD, IL1RAP, IL27RA, IL4R, IL7, IMPA2, IMPDH1, INCENP, INF2, ING4, INPP5A, INPP5D, INPP5F, INSL3, INSM1, INTS6, IQCC, IQCE, IQCN, IQGAP1, IQGAP3, IQSEC2, IRF3, IRF6, IRX3, ISLR, ISLR2, ISYNA1, ITGA5, ITGA9, ITGB1BP1, ITIH4, ITM2B, ITM2C, ITPK1, ITPKA, ITPKB, ITPRIPL1, IVD, IVNS1ABP, JADE2, JAK3, JAKMIP1, JCAD, JDP2, JMJD4, JPT1, JUN, KAZALD1, KCNC1, KCNC3, KCNG1, KCNMA1, KCNMB4, KCTD12, KCTD16, KDELR3, KDM5A, KHK, KIF11, KIF14, KIF15, KIF17, KIF18A, KIF20A, KIF20B, KIF22, KIF23, KIF24, KIF26A, KIF2C, KIF4A, KIF5C, KIFC1, KIR3DL1, KITLG, KIZ, KLF4, KLHDC8A, KLHL13, KLHL35, KLHL5, KLHL7, KLLN, KLRC1, KLRC4, KMT5A, KNL1, KNSTRN, KNTC1, KPNA2, KRT32, L1CAM, LAG3, LAMA1, LAMA4, LAMP3, LANCL1, LASP1, LATS1, LATS2, LCN15, LDAF1, LDB3, LDLR, LDLRAD4, LDOC1, LEAP2, LGALS1, LHPP, LHX8, LIMD2, LIMS2, LIN54, LINGO1, LINGO2, LMCD1, LMF1, LMNB1, LMNTD2, LMO7, LNP1, LNPK, LOXL1, LPAR3, LRATD1, LRATD2, LRP11, LRP4, LRR1, LRRC49, LRRC56, LRRC73, LRRC75B, LRRC8E, LRRN3, LSAMP, LSM11, LSMEM1, LSP1, LTBP1, LUM, LURAP1L, LY6D, LYPD6, LYRM9, MACROD2, MAD2L1, MAD2L2, MAFB, MAGEC1, MAGEC2, MAGI2, MAML3, MAN1B1, MAN1C1, MAOB, MAP1A, MAP1B, MAP3K1, MAP3K6, MAP6, MAPK1, MAPRE2, MARCHF11, MARCHF3, MARK4, MASTL, MATN2, MB21D2, MBTD1, MCF2L, MCM10, MCM2, MCM3, MCM4, MCM5, MCM6, MCM7, MCTP1, MCUB, MDC1, MDFI, MDFIC, MDM2, MED12, MEGF8, MEIS3, MELK, MERTK, MFAP4, MFSD2A, MFSD6, MGAT4A, MICA, MICB, MICOS10-NBL1, MIER1, MINDY1, MIS18BP1, MKI67, MLKL, MMP23B, MMS22L, MND1, MON2, MOXD1, MPP1, MPP2, MRAP2, MROH1, MROH7, MROH8, MSANTD4, MSC, MSH5, MSH6, MST1, MSX1, MT-CO1, MT-ND2, MT1G, MTFR2, MTHFD1L, MTHFD2, MTHFS, MTMR11, MTURN, MTUS2, MUC1, MUC20, MVB12B, MVK, MVP, MXD1, MXD3, MXD4, MYB, MYBL1, MYBL2, MYBPC3, MYCL, MYH10, MYL5, MYLIP, MYLK, MYLK3, MYO10, MYO15B, MYO16, MYOZ1, MYRIP, MYZAP, N4BP2, NAA50, NACAD, NACC2, NALCN, NASP, NAT2, NAV1, NAV2, NCAPD2, NCAPD3, NCAPG, NCAPG2, NCAPH, NCAPH2, NDC1, NDC80, NDE1, NDRG1, NDUFC2, NECTIN1, NECTIN2, NECTIN4, NEIL3, NEK2, NEK3, NELL1, NEMP1, NES, NET1, NEURL1, NFKBIB, NHLH2, NHS, NIBAN1, NIBAN2, NID1, NIPSNAP3B, NKD2, NLGN4X, NLGN4Y, NMB, NMRAL1, NMU, NOS1AP, NOTCH3, NOXA1, NPAS2, NPEPL1, NPHP1, NPR1, NQO1, NQO2, NR0B2, NR3C1, NRARP, NRBP2, NRGN, NRIP3, NRM, NRP2, NRTN, NSD2, NT5E, NTN1, NTN4, NUF2, NUP155, NUP210, NUP62CL, NUSAP1, NUTM2F, NXPE3, NYNRIN, OCA2, ODAD3, ODAM, OGDHL, OGFRL1, OIP5, OLFML2A, OPA3, ORC1, OSBPL10, OTULINL, P4HA2, PABPC5, PACS2, PACSIN1, PACSIN3, PAG1, PAK1, PALM3, PALMD, PAQR4, PAQR5, PARM1, PARP9, PARPBP, PARVA, PASK, PAX1, PAX6, PBK, PBX3, PBX4, PC, PCDH1, PCDH17, PCDH8, PCDH9, PCDHA1, PCDHA4, PCDHAC2, PCDHB10, PCDHB11, PCDHB12, PCDHB14, PCDHB2, PCDHB4, PCDHB9, PCDHGA8, PCK2, PCLAF, PCMT1, PCNA, PCNX2, PCOLCE2, PCP4, PCSK5, PDCD4, PDE2A, PDE4A, PDE5A, PDIA5, PDLIM2, PDLIM5, PDS5A, PEG3, PEX11G, PFKFB2, PFKFB3, PFN2, PGAM2, PHF19, PHGDH, PHLDA1, PHLDB1, PICK1, PIERCE1, PIF1, PIMREG, PIR, PITPNM1, PKIB, PKMYT1, PKN3, PLA2G1B, PLA2G4A, PLA2G6, PLAUR, PLCD3, PLCD4, PLCL1, PLCXD1, PLD1, PLEKHA2, PLEKHA4, PLEKHA6, PLEKHB1, PLEKHG5, PLIN4, PLK1, PLK4, PLOD1, PLPP1, PLPP2, PML, PMM1, PNMT, PNPLA7, PNRC1, POC1A, POGLUT3, POLA2, POLD1, POLE, POLE2, POLQ, POU5F1, PPARGC1A, PPEF1, PPFIA4, PPFIBP2, PPIL6, PPM1E, PPM1F, PPM1H, PPP1R13L, PPP1R18, PPY, PRAMEF5, PRC1, PRDM12, PRIM1, PRIM2, PRIMA1, PRKACB, PRKCA, PRKCD, PRKCE, PRMT6, PROC, PROCR, PROSER2, PROX1, PRPH2, PRR11, PRSS12, PRSS2, PRSS53, PRSS56, PSAT1, PSCA, PSMC3IP, PSRC1, PTGDS, PTGER4, PTN, PTP4A3, PTPN18, PTPRD, PTPRU, PTTG1, PTTG2, PYGO1, PYROXD2, QTGAL, RAB11FIP5, RAB15, RAB26, RAB27A, RAB27B, RAB30, RAB3IL1, RAB42, RABEP2, RABGAP1L, RACGAP1, RAD51, RAD51B, RAD54B, RAD54L, RALGAPA1, RAMP1, RAP2B, RAPGEF4, RAPGEF6, RARG, RASD2, RASGRP2, RASIP1, RASL10B, RASSF2, RASSF7, RBL1, RBM47, RCN3, RDM1, RDX, RECQL4, REEP4, RELL1, REM2, RENBP, RET, RETREG1, RFC2, RFC3, RFC4, RFC5, RFFL, RFLNB, RFX2, RFX5, RGCC, RGS10, RGS14, RGS4, RGS9, RHBDF1, RHBDL3, RHEBL1, RHOB, RHOF, RIC1, RIMS2, RIN3, RMDN2, RMI2, RNASEH2A, RNASET2, RND2, RNF125, RNF157, RNF213, RNF7, ROR1, RORC, RPA4, RPL22, RPRD1A, RPS20, RPS27, RPS29, RPS6KA1, RPS6KA5, RPS6KL1, RRAD, RRAS, RRM1, RRM2, RRM2B, RSKR, RSPH1, RTKN2, RTN4R, RTN4RL1, RTTN, RUMY1, RUMY4, RUSC1, S100A10, S100A11, S100A3, S100A4, S1PR3, SACK1D, SAMD11, SAMD9L, SAMHD1, SAP25, SAPCD1, SAPCD2, SAXO6, SCN3B, SCN5A, SCUBE1, SDSL, SEC24D, SEC61A2, SELENOW, SEMA3B, SEMA5A, SEMA5B, SEMA6A, SENP6, SEPTIN6, SEPTIN8, SERINC5, SERPINA6, SERTAD1, SFXN3, SGK1, SGK3, SGMS2, SGO1, SGO2, SGPP2, SH2B3, SH2D3C, SH3BP1, SH3GL3, SH3PXD2A, SH3RF1, SH3TC1, SH3YL1, SHB, SHC1, SHC3, SHCBP1, SHISA3, SHLD1, SHMT1, SHOX2, SIGLEC16, SIPA1, SIRAL2, SIRPA, SIX4, SKA1, SKA2, SKA3, SKP2, SLBP, SLC16A14, SLC16A3, SLC16A5, SLC19A3, SLC1A3, SLC1A5, SLC1A7, SLC29A2, SLC2A1, SLC30A3, SLC31A1, SLC35D2, SLC35F3, SLC37A1, SLC38A1, SLC38A2, SLC3A2, SLC44A3, SLC45A3, SLC49A3, SLC4A11, SLC4A8, SLC6A15, SLC6A2, SLC7A11, SLC7A2, SLC7A5, SLC8A3, SLC9A9, SLC9B1, SLCO3A1, SLCO4A1, SLF1, SLF2, SLITRK6, SMC2, SMC4, SMIM11, SMPD3, SMTNL2, SNAI2, SNAP91, SNRNP48, SNX25, SNX32, SOCS2, SOCS3, SOX12, SOX2, SOX4, SPA17, SPAG5, SPATA13, SPATA6, SPC24, SPC25, SPDEF, SPDL1, SPEF1, SPHK1, SPINK2, SPINK4, SPINK5, SPIRE2, SPOCK1, SPRED1, SPRED2, SPRY3, SPRYD4, SPSB2, SRD5A3, SRGAP1, SRGAP2, SRGAP2B, SRGAP2C, SRPK3, SRRM3, SRSF8, SSBP4, SSH2, SSTR2, SSUH2, ST3GAL5, ST6GAL2, ST8SIA2, STAC2, STARD5, STAT1, STAT2, STBD1, STEAP1, STEAP1B, STIL, STIM2, STK32C, STRA6, STRIP2, STS, STXBP5, SUFU, SUGCT, SULF2, SULT1C4, SUN2, SUV39H1, SV2A, SVIL, SYN2, SYNDIG1, SYNE2, SYNPO2, SYT1, SYT9, TAB3, TACC1, TACC2, TACC3, TAFA3, TAGLN2, TAGLN3, TBC1D1, TBC1D31, TBCD, TBXA2R, TCEAL1, TCF15, TCF7, TCOF1, TCTA, TEAD4, TEDC1, TEDC2, TEKT2, TEKT4, TEKT5, TENT5C, TESMIN, TET1, TEX15, TEX19, TEX22, TFEB, TGFB1, THADA, THEMIS2, THRA, TICRR, TIGAR, TJP2, TK1, TLR3, TM6SF2, TM7SF2, TMC6, TMCC3, TMEM100, TMEM107, TMEM108, TMEM121, TMEM130, TMEM134, TMEM151B, TMEM158, TMEM164, TMEM175, TMEM198, TMEM237, TMEM245, TMEM255A, TMEM35A, TMEM52, TMEM53, TMEM54, TMEM63C, TMEM67, TMEM8B, TMPO, TMPRSS6, TMSB15A, TMSB4X, TMT1A, TMT1B, TMTC1, TNFAIP2, TNFSF9, TNS3, TOB1, TOM1L2, TOP2A, TOX, TOX2, TOX3, TP53I3, TP53INP2, TP53TG3, TPK1, TPPP3, TPX2, TRAF2, TRAF3IP2, TRAPPC6A, TRDMT1, TREX1, TRIB2, TRIB3, TRIM3, TRIM46, TRIM47, TRIM63, TRIM7, TRIP10, TRIP13, TRMT10A, TRNP1, TROAP, TRPM4, TRPV2, TSACC, TSGA10, TSHZ2, TSPAN31, TSPAN7, TST, TTC21A, TTC7A, TTK, TUBA1A, TUBA1B, TUBA1C, TUBA3C, TUBA4A, TUBB, TUBB2A, TUBB2B, TUBB3, TUBB4B, TUBB6, TUBB8, TUBG1, TUG1, TWF2, TXLNB, TXNDC15, TXNIP, TXNRD1, TYMS, UBE2C, UBE2S, UBE2T, UFSP1, UHRF1, ULBP1, UNC5B, UNC5C, UPP1, USE1, USH1C, UTRN, VAMP1, VAMP8, VAPB, VASH2, VAT1, VAT1L, VCAN, VIPR2, VLDLR, VMAC, VSIG10, VWA1, VWA5B2, VWF, WDHD1, WDR44, WDR54, WDR62, WDR76, WDR86, WEE1, WFIKKN2, WHRN, WNT5B, WT1, XKR6, YARS1, YBEY, YBX2, YPEL2, ZBED6, ZBTB1, ZBTB46, ZBTB47, ZCCHC8, ZDHHC21, ZFYVE28, ZG16B, ZMAT1, ZMAT3, ZMAT4, ZMYND12, ZNF235, ZNF264, ZNF367, ZNF442, ZNF503, ZNF587, ZNF597, ZNF608, ZNF654, ZNF695, ZNF70, ZNF706, ZNF726, ZNF778, ZNF780A, ZNF780B, ZNF81, ZNF879, ZNFX1, ZSCAN12, ZSWIM7, ZWILCH, ZWINT
Column: 41420_2018_59_MOESM2_ESM.xls-crizotinib_RAW-Unnamed_1
Caption: and subjected to a gene ontology analysis using Metascape (Fig. 2a, b; Supplementary Table **1**)  Supplementary Table 1

Paper: PMC5945735 (part 2 of 3)
